Gene lists read by software from the paper's tables and supplementary files (Rummagene). Names were converted to human gene symbols, whatever the organism studied; row order is not kept.

Genes (24): AXIN1, CCL19, CCL2, CCL4, CCL8, CD244, CD6, CSF1, CX3CL1, CXCL10, CXCL9, DNER, HGF, IL12B, IL18, KITLG, LIFR, LTA, MMP10, OSM, S100A12, TGFA, TNF, TNFSF10
Column: DataSheet1.docx-0-Protein

Paper: PMC13793010
